Gene lists read by software from the paper's tables and supplementary files (Rummagene). Names were converted to human gene symbols, whatever the organism studied; row order is not kept.

Genes (10): ARPC5, CFTR, CLIC1, CYP51A1, FHIT, GBP4, LDHA, RCN1, WDR1, ZYX
Column: 41416_2020_Article_929.nxml--Accession
Caption: interaction of each protein was constructed based on IPA analysis. As shown in Fig. **1**  A list of differentially expressed proteins (n = 10) identified by iTRAQ labelling combined with 2DLC–MS/MSIIALDHAWDR1GBP4CLIC1ARPC5ZYXRCN1FHITCFTRCYP51A1

Paper: PMC7492282
